Paper: PMC12162628
Gene lists read by software from the paper's tables and supplementary files (Rummagene). Names were converted to human gene symbols, whatever the organism studied; row order is not kept.

Column: Table2.xlsx-info_analysis-Table_S2_The_variation_information_of_patient_and_his_parents; Table2.xlsx-info_analysis-Unnamed_11
Genes (105): SPINK5, AP3B1, IRF7, PLEKHG4, KCNG2, C1S, IL6R, BICD2, DSE, TNFSF12, ATG9A, C1QC, CSF2RB, TTN, IFT172, NBN, VPS13C, PTPN2, HOXB1, PLEC, AOPEP, SDHA, TFAM, VPS41, FILIP1, PIK3R5, CACNA2D4, TTC21B, CPLANE1, PRICKLE1, ADAMTSL4, AXIN2, HS6ST1, CHRNA3, TMEM127, SLC24A1, EARS2, ATP6V1B2, TGM6, CHRNA4, TRIP11, TRPV4, TGFBR2, PLCL1, SLC7A14, GALC, DENND5A, LRP5, DNAH7, ARHGEF18, PKD1, SH2D1A, SBF2, NUDT2, SLC7A7, FLG, TNRC6A, ADGRV1, SIX3, POMGNT1, COL1A2, MUC5B, CIT, EYS, SUN1, INVS, RAD54B, UVSSA, CAMSAP1, TNNC1, YEATS2, PDE11A, RYR1, ATRX, FBN2, GTF3A, SLC25A13, PCDH15, COG8, PRKDC, MST1, PLIN4, KLHDC8B, CSF1R, FARS2, DHTKD1, LIPE, ABCA4, NFASC, MFF, MAML2, CNP, PIBF1, TCHH, AR, KHDC3L, C8A, COL4A4, LRRC32, LDLR, PCDH12, POLRMT, CD177, ADAMTS13, MYBPC3
